Paper: PMC12506966
Gene lists read by software from the paper's tables and supplementary files (Rummagene). Names were converted to human gene symbols, whatever the organism studied; row order is not kept.

Column: sciadv.adv9161_sm.pdf-33-Target
Genes (15): CD19, CD4, IL17A, IL4, CD69, CD40, IL10, SELL, ICOS, PTPRC, CD44, CD8A, CD274, CTLA4, IL2
